Source: Rummagene, which extracts columns of genes from supplementary tables. Genes are given as human symbols even where the study used another organism, and not in the table's order.

Genes (1544): NT5C3B PIK3R4 ODAD3 SLC16A9 CHMP4C HMGCL TJP2 CIPC SCX COG6 ERG28 ATP5PB ARL6IP4 DIPK1B NOL3 REEP5 PCBD1 COQ5 RETREG1 PTPRF TMEM245 NCBP2AS2 AP1S1 NUDT14 RASAL1 MRPS12 EPHA7 SDSL IFT38 ISOC2 SLC6A8 POLD2 PNMT PARD6A IFT88 PARP1 GSTO2 SKIC8 MAGED1 CLDN4 HAGHL SPINT2 DHRS7 NDUFAB1 UBA5 UBE2F DMAC1 SOCS2 OSGIN2 PFN2 SLC27A5 SDHAF4 NUCB1 ATP5MJ P3H3 RBM47 LOC730098 CA8 RNF141 ATP5MC2 EMC9 TSPAN6 TSPAN3 GPATCH2 CDH2 PTGES PTPMT1 IKZF4 PPP1R1A AP1AR GHITM SGK3 KRT18 MZT2A SMUG1 SNRPN TXNDC17 SPAG1 HIBADH APOO OXLD1 WDR73 LGI2 ADCK2 FAM13A ZDHHC12 SVIP CEP57L1 BSPRY THUMPD3 PRDX2 MALL MRPL57 MCAT SLC36A1 BLVRA ARFIP2 C17orf75 TBX1 RRAGD FAM229B FBXO3 PJA1 MRPL17 MBOAT7 NRG2 TUSC2 KIF13B MXRA7 GOT2 FBXO9 SLC15A1 CLN5 CDC50B INSC KLHL27 ENKD1 TMED10 KRT8 ZNF275 MGST2 DOK6 TXNL4A NUDT8 TIPRL UQCC3 NHSL3 HSD17B8 SAC3D1 ZNF580 TMEM14C CCNC CAPG DDB1 SLC33A2 TDRKH RNF217 CISD2 PTH TIMCC MRPL54 CD9 MIEN1 ACSL3 NDUFAF2 UQCR11 DECR1 CYFIP2 FHIT TXNDC15 SLC25A4 NUCB2 PKP3 SNX6 MYO5C PLA2R1 MYO6 ZNF626 LACTB2 COMMD3 EEF1AKMT1 ZNF439 ENPP1 KYAT3 TSPAN13 SPAG16 SLC35B1 HADHA TPD52 SDF2L1 CCS POMGNT1 TSR2 TMX2 SPAG7 HMGCS1 CCDC28B TMEM205 AAK1 CXXC5 AGA IFRD2 NFS1 TRPT1 DYNLT2B MPC2 TEX264 PTHLH AFAP1L2 TMEM125 CCDC91 AS3MT GALNT11 FUNDC1 TIMMDC1 GTPBP8 IDNK MANBAL NDUFS2 MAPRE3 C1QTNF4 RARRES2 GJA1 PATJ BEX5 NDFIP2 ZGPAT DLAT RIDA FIBP IFT81 HSPA4L CYP51A1 COX7C ARMC10 ALAD TSTD1 SYNJ2BP TRPM7 FBXL15 MRPL20 ALAS1 ORAI2 SH3GLB2 ERP29 CHCHD6 SAMD12 TRUB2 FASTK HMGN3 COQ3 MVB12A AK9 FMO5 FMN2 NDUFA7 SGPP2 ESRRG ZDHHC2 SLC31A2 SH3YL1 ACAA1 PBX3 HMGB3 QDPR MYL6B DMTN AP1M2 TCTN3 PLA2G12A S100A11 PRRG2 SUMF2 NENF RAMP1 HSPA5 FAXDC2 DCDC2 EI24 STK33 TOM1L1 SYNE4 COX7A1 SMPDL3A MRPL19 RPP25 PRXL2A YIPF2 VDAC3 COX17 NIT1 TM9SF1 DYNC2I2 CLEC11A CSTPP1 PEX2 STK26 LCMT1 PKIB PYM1 CD226 MED7 NOL12 SLC39A8 ATP5F1C MPC1 UROD NAXE HCAR1 TMEM61 DNMBP IVD GFER RSPH3 ATG10 RNF180 POP5 MEA1 AKAP19 CCDC28A COMMD10 NUDCD2 THEM4 CHCHD2 SCAMP5 DHX29 ABHD8 ZDHHC4 CENPS DHRS1 FBXO2 ACY1 COX5B NDUFC2 AKR7A2 NME5 RFXANK ANTKMT FUCA1 UFC1 ALG14 FAIM2 MTA3 DDR1 PAWR RCAN1 ITM2C AOPEP PPME1 SACS REPIN1 BEX2 CADM4 TECR IFT20 HDDC3 NCKAP1L CHPF PHPT1 ZNF165 NAE1 ARL16 PINK1 CCDC167 SMIM7 GSTP1 LLGL2 GUCY1B1 CUTA KIF16B RNF14 RIMS1 CMAS GCSH NDUFC1 REXO2 P4HTM C11orf52 GSTO1 ZNF32 ENDOG SYCP2L IDH2 LAMTOR2 TIMM13 GPAT3 SLC4A4 RALB PCCB SIL1 LONRF2 CBX6 ZFTRAF1 MICAL3 EMC6 NDUFA10 NAALADL2 GSTZ1 NDUFB10 LAYN CRYL1 MRPL36 CYP17A1 BOLA1 PFKM OLA1 TMEM161A TC2N SLC25A11 ECHS1 HOOK2 DNAJC4 WWP1 CEP70 UBE2M TEN1 NUDT16L1 IRAK1BP1 PNKD RIC3 SUSD4 PAICS SIX3 PSD3 GTF2I WEE1 CCDC159 STAP2 TMEM59 CYB5R1 RRP36 SPCS2 CHCHD5 SFXN4 EPN3 NAA38 PAFAH1B3 RCN1 ANK1 FAHD2B SMIM1 CIB2 SLC46A3 COPRS POLR2I UQCRQ TRAPPC12 PLAAT3 PRPSAP1 CRAT COPS4 PAX9 ARSK INPP5J SLC2A1 FIRRM TUFM SDHAF3 TMEM14B GPR160 ANXA9 MSANTD3 MICU2 CARS2 SELENOM MTRES1 ATP6AP2 PSMG1 SIAE COX8A HES6 ALG5 UBL5 SPEF2 C1orf122 HPN ASPSCR1 OBSL1 CASR MAPK4 PHTF2 TMEM45B JTB GPI FH GTF2H5 AK2 TCEA2 MRPL2 TACO1 ISCU GPR137 SLC26A2 SMIM10 ANKRD39 HMGN5 PPARGC1A NDUFV1 CYP39A1 OXCT1 SHMT1 FAM174A SERP2 MRPS28 CLEC2L WDR54 ARL2 CA11 TMEM134 PIGV PPA2 DCTPP1 SLC25A10 B4GALT7 ATP5PD MRPL55 FBP1 ERI3 GSTM4 COX7A2 PREPL VLDLR PCLO IFTAP ATP6V1E1 SELENOI MAFB IFT43 TZMP1 DRC8 PSMB7 BEX4 PIGX ROMO1 BICDL2 TSPAN1 CMSS1 CYC1 FAAP20 NMRK1 TMC3 COPZ1 CYB561 CFAP410 PSEN2 EPHX2 DNAJC30 POLR2F MRPL34 C1GALT1 TMEM106C MYO5A PPP1R16A SPA17 ZNF593 ATP5PO ATP5IF1 CHCHD10 IMPACT ATP6V1F PGCKA1 PPP1R9A PFDN6 TMEM54 TST MRPS7 MISP3 EMILIN2 ERLIN2 ARSA SPINT1 ABHD11 PRDX6 NDUFA5 STOX1 PTOV1 BOLA3 ATP5F1D CNPY2 TRNP1 METRN TMED1 CRADD PSMD14 DSP CENPV MRPL58 STUB1 ZNF226 PMVK RAPGEF5 MRPL46 FBXO22 SNX24 SCRN2 MCEE TMEM9B P3H4 TXNRD2 CADM1 RNF187 AIF1L ERBB4 YIF1A PXMP2 RPL3 ROGDI TBC1D8B ATXN10 MT1G BLMH RTN4 MRPL23 PVALB CKB NRXN3 ALG3 MRPS23 CFB GABARAPL2 AIFM1 SPCS1 NEO1 C2CD2 MCRIP2 SDHC GPR27 RPUSD3 TLCD4 LAPTM4B PTMS ARHGEF35 STXBP4 RABL3 CMC4 FANCL FKBP3 QPCT MRPS34 PAM SELL CROT COX14 DCTN1 CDS1 COA1 NDUFS5 PARD6B SIX1 TFG DNAL1 ZG16B ZNF33B CPTP IFT57 AMT CCNA1 CMBL ROR1 ATP5F1A ESRP1 SESN3 RDH14 METTL2A VPS25 PGAP2 ADK COPE TIMM10B DBI TIMM8B ATP6AP1 FGF13 PCSK1N TPD52L1 CLTB DYNC2LI1 GPR157 ATP6V0E2 RHOD ENPP5 GALT RAB17 PLP1 MAL2 QPRT COPS7A CETN2 GGCT IGF2BP2 NELFE SDHB COX6B1 MARVELD3 COASY GCNT1 RAB6B ERBB2 NPHP1 RGL3 ALDH9A1 GSTK1 WBP1 KIAA1217 TTR EIF2B3 ATP6V1G1 MRPL12 ARMCX2 TMEM219 LYPD6B CISD1 ATRAID SPR ETFB NDUFS6 RTCB SCG5 DNAH11 ETFRF1 BOLA2 PDIA6 IL20RA RXYLT1 ABTB3 MSRA LDHB NDUFAF4 NDUFA9 RPN2 MPND SERGEF CYB5R2 NDUFB9 CLDN3 MPZL2 DIRAS3 MKKS TEX2 THAP4 ZNHIT1 ANK3 CFL2 CHGA KIAA1549L GON7 ELAC1 LRPAP1 DRG1 PGM1 DHX30 ADGRG2 MRPS9 RILP KCNH2 RBP1 FERMT1 KCNJ16 PRKAB2 UBFD1 FZD3 IARS2 RNF121 CRB3 CEBPZOS MTHFD2L PIGP PHF6 PDE11A CDK8 CPT1B ATP5MC1 HDDC2 HSD11B1L THNSL2 MISO1 ARF5 ABCF3 KAT2B UQCR10 SPATS2 NDUFS8 TCEAL4 VAMP8 SURF1 CD59 NR1D1 NUDT7 KIF3A HACL1 ACSS3 SPRYD7 DHCR24 RAB11FIP5 PTDSS1 SLC30A9 EHF SH2D4A POLR3K STXBP5 RAD51C CSTF3 MRPS15 PEX5L NRIP3 SLC17A5 PLEKHB1 VDR ZBED3 LRRIQ1 MRPL21 PLCB1 YIPF3 ATPAF1 PIH1D1 TMEM42 ICE2 NDUFB2 NUDT3 ZNRF1 RUVBL1 EIF2AK1 FBP2 DSC2 NUDT9 PPP1R14C LYSET LSM4 TIMM17A DMRT2 FBXO44 PITHD1 MSMO1 VMO1 MDK PUS3 ALCAM ZFYVE9 COX5A PEBP1 SLC39A7 UBE2E3 MSX2 PAPPA MYEF2 HMGXB3 MTX1 DENR CCDC86 MRPS21 SMPD1 MORN4 GBA1 TRAPPC2L EXPH5 DLG3 C19orf53 HOOK1 PRMT5 KRT19 CD109 LAMTOR5 EMID1 TM7SF2 EIF3K SLC25A3 MZT2B EDF1 AFG3L2 GSR TRAPPC5 NDUFB5 TMEM25 PLA2G4A ELP6 SGMS1 SIX4 ACP1 BTD EFCAB14 KNOP1 LYPLA1 STN1 LIMCH1 THEM6 PRDX3 CLPB GOT1 RPP30 STEAP3 TMC4 SGCD KCNJ2 ATP6V1D CYB5D2 LAMTOR1 RPL26L1 PIGZ DHX40 VKORC1L1 SMIM30 EMC3 NDUFB1 ICA1 SMDT1 CHID1 TNFRSF18 BSCL2 PACSIN3 ANKRD29 GDE1 GMPR2 HSPBP1 DGCR6L JKAMP TMEM121 NDUFV3 ESRRA KAZN KIF5B MMAB IPMK UNC50 WWOX AMFR ECHDC2 ARL1 RPS4Y1 ATOX1 CFAP68 CHN1 BEND7 REEP3 GTF3C6 IFT22 MLF2 LYRM9 PDZD11 SLC2A11 MACIR CMYA5 MRPL15 EML2 PDHB ACYP2 DOP1B OSCP1 AK4 MRPL35 MTX2 ROR2 PTN MRPS33 STT3A TCTN1 COA3 MED11 DHRS7B TM2D2 PTPRD PRLR STRBP F11R SLC39A6 EBNA1BP2 COA4 ZNF414 ANAPC15 C18orf32 S100A14 SLC16A10 VAMP2 THAP7 RRM2B MNAT1 CDK5 NDUFAF3 C1QBP UMAD1 SV2A NDUFB11 MYL5 RHOT1 SLC7A2 TSEN34 EYA1 HINT1 RAB3IP TRAPPC3 MRPS14 ATP13A4 IMMT MRS2 SLC25A23 ATP1B1 NR2F6 NDUFB8 ARL3 SCPEP1 STK16 ITPR1 MYG1 SRPRB DBP SLC22A23 DTD1 GTF2F2 GCM2 MAGIX BEX3 ATP5MC3 SLC49A4 KRTCAP3 SHROOM3 HACD3 KLHDC9 DPP4 FRMD3 RNASEH2C PERP HSBP1L1 MSRB2 ACO2 FAM162A PDGFC ACADSB CCDC34 IRX3 MDH1 EPCAM COA5 CMTM4 SLC38A6 PRKAA2 ZNF428 PRDX5 SMOX SCRN3 GAPDH BLOC1S1 LRRC61 IQCK EPHA1 SSR4 FRRS1L BANF1 PSMD1 NT5DC1 PARK7 CYB5A SNX29 SLC71A2 DLG5 DACH1 MRPL39 KANSL1L CBX5 TANC2 KDELR1 SYK MOCS2 SNRNP35 SLC25A39 POLR2L PSMB6 NDUFB3 VCF2 OGFOD3 PTCH2 CPEB4 HMCES TM4SF5 HMGN1 UCHL3 ADAM23 SLC71A1 GATA3 TMEM128 FADS2 PNKP ATP6V1A WFDC2 ZNF483 PTRH1 GSTA4 SEC11C DCXR WDR86 MTHFS MAP6 PKM MTARC2 TIFA MAGED2 SWI5 ACAD9 ATP5MG PHGDH MAP9 PYGO1 ELOB OSBPL3 FUCA2 CACNB2 SLC16A11 APLP1 ID2 BEX1 UROS OCIAD2 ARG2 VTI1B YAE1 ANAPC11 ORMDL2 NDUFV2 FAH SPPL2A IFT74 NUDT22 MRPL52 MTFR1L DHRS12 PPCS MOAP1 NDUFS7 PRDX4 TCIM ARF3 BORCS8 UPK3A GNAS RCN2 CGN TMED4 SDHA CD46 TCEAL8 CAMTA1 MAST4 GAREM2 MATCAP2 PRKAR2B CREB3 UQCRFS1 AK1 TMEM60 HSPA12A SMARCA1 DMKN FAM114A2 NDUFA1 DNALI1 TMBIM6 MRPS16 BAD RPA3 NDUFAF8 COPS6 RND2 MRPS26 LRP2 NIPSNAP1 SPOCK3 HACL2 PRADC1 IARS1 COMTD1 PSMC5 PSMD8 CLU PKIA AKTIP AURKAIP1 IQGAP2 DPP7 NDUFB7 DPM3 COG2 FUNDC2 PNPLA4 PKP2 MEAF6 AIMP2 AUH LSM10 PRSS22 COMMD4 RTN3 NUDT2 MFSD6 NDUFA6 ALKBH7 ARV1 LGMN PLXNA1 PLCL1 CLDN7 RHBDD2 ART5 ZFYVE19 ACOT8 CUEDC2 SUCLG1 CCDC160 NEDD8 HDIP1 NDUFB6 ORAI1 CHLSN NDUFB4 DAAM1 MORN2 HRAS MAP3K13 VDAC1 GALK1 ATP5ME ATP5PF PIGH KBTBD4 MAGEF1 MICOS13 ZNF664 FBXL17 HIBCH TMEM203 DNAL4 ESPN MRPL13 UQCRH EXOSC4 MRPL24 NAA20 ECI1 CHCHD4 LETM1 TOMM6 HSD17B12 ANAPC13 TGFBR3L PLAT PDRG1 MRPL41 TCEAL3 ELOVL4 MRPL48 DTNBP1 LYPLA2 PPM1H COQ9 TMEM147 COXFA4 SCCPDH ANKRD9 LMAN1 ITGA2 METTL18 G6PC3 STARD10 POLR3H NECAB3 SLC4A2 COQ4 TUSC3 RGS9 ADI1 DNAJC1 EBP CMTM8 EEF1E1 LMF1 TMX4 CPT2 AHCYL1 COPS5 GKAP1 ERMP1 PEX7 TEX9 PAX1 IL11RA NMT2 SEL1L3 ATP1A1 SPATA17 PCMTD1 ANO5 UQCRC1 EPB41L3 CIB1 MCOLN3 SKP1 BRI3BP MAP7 PXMP4 MESP1 NGRN TUBG1 EIF2B2 CHCHD1 MRPS2 COX4I1 CYSTM1 IMMP1L HDGFL3 COX7B ATP6V0B PPCDC TINF2 LXN TMEM141 INPP1 SAMM50 NKIRAS1 PSMB5 CFAP36 FKBP2 TSFM PPP1R3B SAR1B EMC10 CCNQ TMEM9 NCKIPSD TMEM37 TMCO1 S100A13 ICA1L MCTS1 GADD45A NDFIP1 RBP7 ZNG1A COBL LYRM2 ZNF599 FIS1 ARFGEF2 CCDC74A PPP2R3A MRPL9 MRPS24 MRPL40 CCDC181 MACROD1 NME7 OCRL LRRFIP2 NECTIN2 SULT2A1 TSLIG3A SLC7A8 RBBP7 TRIM7 UQCRB PTGR2 GSTT2B HSBP1 ARL14EP NAGK LANCL1 DNAAF4 PTGES2 BORCS7 DPCD LRFN5 MRPL51 TMEM184C MRPL16 TMCO4 AGBL5 C6orf136 DSG2 PMF1 CD4 SRP9 NDUFS3 BCKDHB HNRNPH2 TCEA3 BPHL NICOL1 AHCY NDUFA8 BCAP31 PAM16 KIF9 CTSF TDRD9 SYCE1L HADHB NFU1 TIMM10 SNAPC5 FXN SNRNP25 LRRC49 STXBP6 APEH CCDC57 MCC SYT12 HDHD3 RAB25 DCTN3 NPM2 DLG2 KIF21A TIMM17B GREM2 MTCH2 IDH3A COMT MZF1 MECR TNFRSF12A MRPL43 B9D1 DUSP15 MSI2 TMEM238 SCOC GNG10 MRPL28 TRIP6 DNPH1 GARS1 HDHD2 IMMP2L PIGF ZC2HC1A KIF3B NDUFA13 LYPLAL1 OCIAD1 GPAA1 BAG1 NF2 PHB1 ELF3 ATPSCKMT CHMP2A ZNHIT2 LCA5 KIFBP POP7 VMA12 NDUFAF1 PET117 CCDC74B DYRK4 ATP5F1B FLRT3 NME4 UQCRC2 VDAC2 MRPL27 ATP5MF FOXL2 GAMT EBAG9 MRPS25 MAPK13 PEBP4 CDH1 CCNO MLLT11 IFT27 ABHD14A TMED3 PDHA1 METTL9 MYCBP MICOS10 PDCD4 DHRS4 KLHDC10 KCNJ3 FNDC5 LRRC1 BAMBI HSD17B10 MDP1 DDRGK1 ATPAF2 CCDC25 METTL27 NUDT12 PDE4DIP ARFGEF3 FAM89B TMEM208 LRRC23 ARHGAP44 HIGD2A RPL39L DMRT3 CFAP298 LETMD1 ACTR3C STOML2 DLD TMED9 MAGI2 EIPR1 SLC2A13 SUMF1 GALE CNNM2 ZNRD2 ACTR10 FDX2 MYBPC2 NEIL2 ACAT1 IKZF2 COX6A1 MBOAT2 NPM3 PPIL1 LMO7 NME1 SYNGR1 DAD1 GABARAP KL COQ6 RBKS LZTS1 ADTRP SMAD1 NRN1 CST6 HINT2 TMEM116 METTL26 PTGR1 ME1 SINHCAF BCAS4 ST14 PPFIBP2 TCEAL2 SERINC2 GADD45GIP1 OAZ3 MIF SQLE SUCLA2 SFXN2 TXN2 ERGIC3 PTDSS2 GLRB PEX10 HAGH FAM89A ANXA7 CD40 KCNQ1 CIBAR1 CLIP1 COX6C
Column: mmc2.xlsx-Table_S3_Parathyroid_endocrine-FeatureID

Genes (1542): ZNF275 ODAD3 GTF2H5 PPP1R16A PIGX CRAT TZMP1 ERP29 CMTM4 CYB5R2 FUCA1 SLC2A1 AUH NUCB1 NDUFA8 UPK3A RPL26L1 GSTO2 RUVBL1 IFT20 MRPL40 DACH1 NOL3 RPL39L ABHD11 THEM6 EMC3 COX5B ATOX1 ARSA MZT2A PPCS LETM1 NFS1 TUSC3 COPRS ATP6AP1 SLC25A3 MYCBP PTGR2 DMAC1 PSD3 SRPRB CIB2 MEAF6 EBNA1BP2 CARS2 C1QTNF4 ARHGAP44 GCNT1 DNAAF4 DUSP15 HACL2 ICA1L SSR4 NUDT7 SHMT1 TMCO1 MZF1 CHMP2A TIMM10 SKIC8 IRX3 HSBP1 TMEM219 CCDC74B MACROD1 PRKAB2 IFT27 TMEM128 PRADC1 DNAJC4 C19orf53 NDUFAF8 SPA17 MRPL12 LAPTM4B GAMT PHGDH ATP5PO SYCE1L THAP7 ATP5ME COMT TMEM141 KAT2B SFXN4 PARD6A C2CD2 EML2 TMEM106C RNF187 FAM89B MAP3K13 PIGP RAPGEF5 NDUFA6 NENF ACSS3 OXLD1 MDP1 ABHD8 PDE11A DDR1 PSMD8 LIMCH1 WDR86 OCIAD2 NPM3 HADHB MRPS24 CHLSN METRN ENKD1 RHOT1 EEF1AKMT1 IFT43 GAPDH EMC10 TXNL4A PSEN2 SDHC ICE2 PRLR MTCH2 SGMS1 ADK VKORC1L1 SOCS2 SDHB CEP57L1 PAFAH1B3 SACS SLC71A1 OCRL PRDX4 ST14 ALKBH7 MSX2 TINF2 MVB12A DAD1 DNPH1 ACTR3C PLAT BEX2 ANKRD9 CMYA5 DHX40 TSFM EIPR1 DGCR6L CIPC KLHL27 TPD52 DMTN TEX9 ENPP1 C1orf122 CUEDC2 CDK8 EIF2B3 YIF1A COQ9 SMPDL3A COX8A GCSH CHCHD5 SPATA17 TMX4 PAM HCAR1 MCRIP2 PARD6B GFER FBXO3 RRM2B SLC25A11 MRPL51 ACP1 COMMD10 BSCL2 LAMTOR1 SERP2 SLC71A2 SLC17A5 KCNJ16 PDRG1 MKKS DTD1 DBP COX6B1 NIT1 ENDOG CEP70 MPZL2 COX17 MSMO1 TSR2 PARP1 ESRP1 NAA38 MRPL20 BICDL2 MTX2 GREM2 PKP2 PLCB1 TMED10 ANXA9 COX14 PIGV NME7 NECAB3 TTR CENPV EHF SYNE4 KRT18 ATP5F1D NDFIP1 INPP5J PRPSAP1 PSMD14 COPS5 CCDC91 AFG3L2 FAM229B FRMD3 AIF1L DCTPP1 LRFN5 MLLT11 SCCPDH IQGAP2 PDIA6 RBBP7 DHRS7 IVD RAB11FIP5 ATP5F1A TUFM LGMN PTDSS1 NIPSNAP1 SPOCK3 RNF14 CYB561 SLC30A9 RTN3 SUMF2 BORCS7 SLC27A5 MYBPC2 AHCYL1 SH3GLB2 CKB VDAC2 CD109 NDUFV1 TDRD9 GPATCH2 C1GALT1 FZD3 THUMPD3 YIPF2 TGFBR3L CADM4 GLRB CHMP4C CREB3 ZNF165 DOP1B MCEE GPR157 MPC1 RABL3 ZC2HC1A UQCR10 ARMCX2 LSM4 COPE ERBB2 PTHLH DSG2 BEX4 NUDT14 VAMP2 CLDN3 DNMBP HPN S100A11 CCS AK4 CHN1 ATP5PB ZG16B SEL1L3 TNFRSF18 MYG1 PREPL STOML2 CLIP1 TMED9 GTF2I TMEM161A COG6 ERGIC3 AURKAIP1 GGCT TIMMDC1 AKTIP WEE1 ERG28 MESP1 RRP36 NUDT22 CLDN4 PSMB6 THEM4 UBE2M MRPL2 PAWR TMEM14C MICAL3 BCAS4 POP7 PRDX3 PDE4DIP FBP2 COA4 TXNRD2 CCDC159 PHTF2 EPN3 REEP5 RCN1 SELL SVIP IFT22 THNSL2 GON7 VDR NDUFA10 IFT88 CAMTA1 ZDHHC4 ACAT1 NAALADL2 DOK6 SUSD4 GPAA1 GTPBP8 SDHA CYP17A1 MTHFS SUMF1 TSPAN6 DCDC2 COA1 UQCC3 SLC25A39 DDB1 JKAMP MT1G LZTS1 FOXL2 NR2F6 AMFR AK9 LAMTOR2 SLC25A10 KRT19 HAGHL BLVRA SLC15A1 NME1 NDUFB8 TMX2 GADD45A KIFBP SESN3 DLAT MRPL28 CCDC28B HADHA MRPS7 DIRAS3 ATP5MG OSBPL3 IKZF4 NMT2 SPRYD7 STOX1 RHBDD2 ATP5MC3 COQ5 ELF3 DMRT2 TRPT1 PJA1 UFC1 AKAP19 APLP1 ZBED3 HACL1 MRPL54 NDUFB7 MPC2 MRPL13 HRAS IQCK MRPS14 BSPRY SLC33A2 DCTN1 FAXDC2 F11R TSPAN1 EEF1E1 SLC35B1 IPMK G6PC3 NDUFS6 TST MRPS21 WWOX PTGES2 CD4 FAM89A MAGIX SHROOM3 COASY PRSS22 MAFB BLMH SCAMP5 IFT38 SPINT1 PTMS GCM2 COX4I1 ATP5F1B QPCT LYPD6B EBP ACYP2 ACSL3 DHRS1 TCEA3 SMIM10 MAP9 OCIAD1 NFU1 CBX6 NRG2 VMA12 TLCD4 RBP1 RARRES2 RPN2 TEN1 BAMBI SCOC DHRS4 SYCP2L INSC TOM1L1 GSTA4 ATP1A1 DYRK4 NDUFB4 CYB5D2 ECI1 ZNF593 SGK3 HMGCL TM4SF5 TMEM61 HMGN1 FAIM2 ATPAF1 CHCHD4 VDAC3 ERLIN2 PNKD MGST2 CHCHD1 SUCLG1 MRPS23 KIF16B CLTB PEBP1 FAM162A SLC49A4 PHF6 CYFIP2 IARS1 FHIT MOCS2 PCCB ARL14EP MT-CO2 BEND7 ATP6V1D DDRGK1 NUCB2 CSTF3 STUB1 COMMD3 BEX5 METTL2A GNAS CYC1 SMUG1 NT5DC1 SLC36A1 UQCRB TECR TMEM147 PRDX6 CCDC167 SIX3 CMSS1 MRPL48 TSPAN13 REPIN1 DLG5 SFXN2 PLA2G4A ATP6V0E2 SWI5 GMPR2 CYP51A1 ETFB WWP1 TACO1 RALB MRPL24 CCNC MARVELD3 ROGDI SPEF2 NF2 METTL18 RBM47 RNASEH2C NUDT9 SDSL NEO1 ALCAM NDUFA13 TMEM42 MRPS2 TCEAL2 ADGRG2 COPZ1 EPB41L3 ADI1 PPARGC1A MAPRE3 SMPD1 CYP39A1 MRPL52 ACADSB KIF3B FLRT3 C1QBP TDRKH FDX2 TMEM238 SAR1B UROD CHPF PIGZ SYNJ2BP ABTB3 MIF LSM10 SQLE AIFM1 OXCT1 PAPPA SAMM50 GPR27 MSI2 SMIM1 PTDSS2 TMEM203 LACTB2 PLA2G12A MECR RPP30 DNAL4 STK16 CFB COX7A2 NDUFA9 NRXN3 EBAG9 IDNK ANAPC15 WFDC2 NDUFS8 SNRNP35 IKZF2 PKP3 MNAT1 EXPH5 PAX9 UBE2E3 HIBADH PPIL1 CDK5 SPCS1 CCDC34 HDHD2 MRPL46 FIBP PLA2R1 EMC9 GADD45GIP1 PKIA RND2 TMEM9B NAGK ATP6AP2 PLEKHB1 SLC26A2 MRPL23 COX7B HSPA12A BOLA1 SIL1 TRAPPC12 NCBP2AS2 FBXL17 MTHFD2L PERP RTN4 MRPL9 ZFTRAF1 CFAP36 SV2A MRPL21 RIMS1 VLDLR AHCY ZNHIT1 MISO1 CCDC57 SAC3D1 STN1 SPCS2 SLC25A23 PDGFC PDHB SLC16A10 PDHA1 PRKAR2B UBFD1 MSRB2 LRRC61 GUCY1B1 FAM13A GAREM2 SIX4 TMC4 SMDT1 GALNT11 CPT2 KRT8 ICA1 KIAA1549L SLC16A11 GALT ZDHHC12 LRRC23 ZFYVE9 STAP2 TRIM7 FMO5 IMPACT SDF2L1 FAM174A ZNF33B CYB5A MRPL57 AKR7A2 FBXO2 ID2 UQCRC1 FIRRM DNAJC1 HAGH ARFIP2 ANAPC13 PPM1H DPM3 GSTP1 LRP2 FERMT1 ALAD ZNF599 TMBIM6 UROS HDGFL3 TEX2 PTRH1 CUTA ATPAF2 MAGED2 EI24 ORAI2 DSP ARG2 GSR BORCS8 KCNJ3 IFRD2 IRAK1BP1 SNRNP25 SCRN2 P3H4 KIF5B WDR73 FRRS1L SLC39A7 NDUFAF1 PPP1R14C RBKS MYL6B HDHD3 ADTRP PKIB CLEC2L UNC50 RASAL1 DHX30 NT5C3B CDC50B FAAP20 RGS9 MCTS1 SIX1 DPP7 SAMD12 ZNF580 TCTN1 FUNDC2 ACOT8 MLF2 SCX IMMP1L PEX7 TEX264 PCBD1 STEAP3 CST6 TCIM FBXL15 ATP5PF MRPL55 RPS4Y1 AOPEP DIPK1B ZGPAT RGL3 EPHA7 MYO5C STRBP TMEM9 MAST4 ATP6V1F HSD17B12 MOAP1 PEX5L EMID1 TMED4 PIK3R4 NDFIP2 SPAG7 TIMM13 GDE1 MYO5A COMTD1 MRPL41 LCA5 MCC IGF2BP2 ATP13A4 PKM BOLA3 HMGN5 MSRA ERMP1 PATJ MDH1 COA3 HSPA5 MAP7 GPI SIAE PLAAT3 LLGL2 TMED1 COX6C IFT57 TXN2 MRPL39 AIMP2 FBP1 MRPL58 BLOC1S1 ACTR10 RTCB TMEM125 CLU STXBP4 TFG NDUFS2 TSLIG3A KIF3A CROT GHITM NDUFB9 TMEM60 TIMCC ALDH9A1 SYNGR1 CSTPP1 RAB6B MYL5 ATP5MJ NRIP3 TMEM59 NDUFAB1 ATG10 AP1AR EXOSC4 CA11 PPP1R9A KBTBD4 POP5 TRNP1 NPM2 RFXANK EIF3K TIMM17B KIF21A IMMP2L TANC2 CACNB2 COX7C DYNLT2B VAMP8 PPME1 ARMC10 COQ4 ALG14 MRPS26 RAB25 DYNC2I2 SLC39A8 TCTN3 CLN5 PAX1 PPP2R3A CADM1 MTA3 ANAPC11 VDAC1 ALG5 PPP1R3B MTX1 POLR2I DCTN3 LMAN1 SERINC2 KIF13B GBA1 CRYL1 UQCRQ SGCD ZNF664 SMIM30 TOMM6 TIFA PGAP2 UQCRC2 RIC3 B9D1 SMAD1 ESRRG LDHB NAXE PACSIN3 ZNF626 GSTT2B HOOK2 FKBP2 SURF1 CMAS CISD2 UBE2F NDUFV2 PINK1 TMEM208 PSMD1 CBX5 SRP9 COX5A S100A14 EIF2B2 PFDN6 HACD3 ZNF439 TJP2 ITM2C ANKRD39 ERBB4 PTPMT1 NDUFAF3 EFCAB14 SELENOM CASR ORMDL2 HMGXB3 SLC46A3 MRPS25 PGCKA1 MBOAT2 GSTK1 SPPL2A PSMG1 LAMTOR5 MORN4 WDR54 MRPL15 AP1S1 CCDC25 DTNBP1 ATP5MC1 SLC4A2 ROMO1 VMO1 ARL16 GNG10 MRPL27 COQ3 GJA1 TNFRSF12A AK1 RAMP1 TRIP6 SUCLA2 PYM1 PDCD4 OGFOD3 AGBL5 EMC6 FUCA2 NAE1 CHID1 HES6 LYPLA1 MRPS15 UMAD1 NDUFS3 GPR137 SELENOI CRADD MRPS28 IL11RA MICOS13 TSTD1 PLCL1 DBI CRB3 ARL3 CFAP298 HMGB3 DECR1 RNF217 MYEF2 PNKP ANK1 PTCH2 BCAP31 CGN LYSET NUDT2 ACAA1 IFT81 EIF2AK1 HINT2 PPA2 COMMD4 BPHL POLR2F SLC2A11 KANSL1L PET117 ADAM23 REXO2 KLHDC9 TRUB2 RBP7 MRPS9 ELOB STK33 TXNDC15 PAM16 FIS1 KL GKAP1 TMEM245 NCKAP1L STXBP6 PGM1 BRI3BP TCEAL3 MED11 RNF141 AP1M2 HNRNPH2 LRRIQ1 LMF1 AGA ROR1 NEIL2 GSTZ1 CMC4 GALK1 FKBP3 SPAG1 HMCES ARSK TSEN34 HSD11B1L POLR2L HMGN3 TMC3 MYO6 HSPBP1 HIBCH FASTK TIMM10B SYT12 MFSD6 ATP1B1 LONRF2 ADCK2 ZNG1A HDDC3 CAPG ALG3 PARK7 AS3MT CCDC160 PYGO1 DPP4 RRAGD C11orf52 GTF2F2 RAB3IP SLC7A2 ARV1 CETN2 DHRS7B CTSF MRPL43 STARD10 NDUFAF2 DMKN ATPSCKMT CCDC181 HSPA4L PSMB7 VCF2 GOT1 NDUFC2 ZNF32 ATP6V1A GATA3 COPS6 PCLO ARL6IP4 FH LETMD1 MRS2 MEA1 TRAPPC2L PXMP4 PIGH SDHAF3 C18orf32 COXFA4 DNALI1 TIPRL ARHGEF35 ZNRF1 ABCF3 COX6A1 CYSTM1 NDUFAF4 PSMB5 KIF9 CD9 ATP6V1E1 CCNO CFAP410 PDZD11 STK26 GSTM4 PTH HINT1 SH3YL1 CNNM2 CFAP68 NAA20 FAH LXN TM9SF1 SLC16A9 ZDHHC2 MTRES1 SLC22A23 NEDD8 HSD17B8 SLC38A6 RPUSD3 COPS7A RCN2 CPEB4 QDPR NDUFC1 NRN1 MED7 MALL HSBP1L1 POLD2 MRPL17 NDUFB6 COX7A1 TMCO4 SLC7A8 ME1 DRC8 ZFYVE19 BANF1 TUSC2 ORAI1 TMEM14B PLXNA1 RAD51C SNX6 MRPL35 SPR KCNH2 FADS2 ISOC2 CISD1 MAPK4 PVALB MRPL36 SLC25A4 ALAS1 DNAH11 POMGNT1 NDUFB10 NICOL1 PHB1 TMEM184C COG2 PAICS DRG1 PHPT1 RAB17 STXBP5 SMARCA1 ISCU TM7SF2 ATP5PD PXMP2 DNAL1 ARF3 ECHDC2 ITPR1 PPP1R1A SGPP2 CCDC74A TSPAN3 PIGF GABARAP PNMT TMEM116 UBL5 PMF1 BCKDHB PTGR1 RNF180 MRPS34 MRPL19 ZNF428 NCKIPSD IFT74 SNX29 OSCP1 MAGED1 FANCL NUDCD2 NDUFS7 FBXO9 SLC2A13 SNAPC5 LAYN PIH1D1 TRAPPC3 RIDA DLG3 ZNF414 BAG1 DHRS12 KAZN PRMT5 TMEM134 KIAA1217 ANTKMT TMEM205 CDH1 NPHP1 POLR3H GPAT3 CCNQ CXXC5 FAM114A2 GOT2 SKP1 MRPS16 ARFGEF3 TCEAL8 CHCHD2 RDH14 PCSK1N CIBAR1 SMIM7 EYA1 GSTO1 MCAT NECTIN2 LRRC49 GALE MRPL34 B4GALT7 ATXN10 APEH MAGI2 C17orf75 ATP5MF DNAJC30 UCHL3 RPA3 LCMT1 ATP5MC2 DYNC2LI1 MPND ACAD9 SLC31A2 CYB5R1 PTGES DHX29 CDS1 NR1D1 ELAC1 COPS4 NDUFA5 ANO5 HIGD2A LYPLA2 SNX24 BOLA2 HMGCS1 CCDC28A CD226 KLHDC10 ATP6V1G1 METTL26 SERGEF IDH3A HSD17B10 METTL27 MRPL16 SPATS2 OAZ3 PRDX5 SCRN3 APOO NOL12 GABARAPL2 LRRC1 TBX1 VPS25 DLG2 ROR2 PNPLA4 LRRFIP2 REEP3 CENPS MISP3 PEX2 PMVK MSANTD3 UQCR11 SDHAF4 CMBL ATP5IF1 IARS2 TCEAL4 NDUFA1 THAP4 SULT2A1 NUDT3 CLEC11A NUDT8 ANKRD29 CD59 P3H3 FXN SLC39A6 SH2D4A NME4 KCNQ1 CNPY2 WBP1 RHOD EMILIN2 VTI1B HDDC2 FBXO22 PITHD1 ZNF483 PTOV1 RETREG1 NMRK1 MRPS33 TPD52L1 NKIRAS1 ACO2 KNOP1 MANBAL SYK SCPEP1 CCDC86 ZNRD2 CHCHD10 UQCRH NDUFB3 ARL1 TC2N PEX10 PPFIBP2 POLR3K CLDN7 UQCRFS1 NUDT12 TRAPPC5 TUBG1 YIPF3 MATCAP2 TMED3 LANCL1 PTPRF NME5 ENPP5 CHGA DAAM1 DLD TRPM7 PFN2 ARF5 ECHS1 OSGIN2 CD40 MZT2B TMEM45B TIMM17A HDIP1 NDUFA7 TMEM54 ITGA2 SLC4A4 NDUFB2 QPRT EDF1 TMEM121 KDELR1 AAK1 EPHA1 IDH2 NHSL3 DMRT3 BAD ANXA7 TMEM37 MAP6 MAL2 MBOAT7 MXRA7 SMOX ELOVL4 JTB MACIR ARL2 PRKAA2 GPR160 CFL2 AK2 FMN2 COBL CEBPZOS FNDC5 IMMT S100A13 INPP1 PRRG2 ASPSCR1 LGI2 PTN ZNF226 RSPH3 CLPB AMT CPT1B RCAN1 IFTAP P4HTM MICOS10 ESRRA ERI3 SPAG16 PBX3 MAGEF1 SCG5 NELFE ATP6V0B YAE1 CA8 ART5 RXYLT1 RPP25 FUNDC1 MTFR1L RNF121 GTF3C6 MORN2 FBXO44 CPTP CCNA1 PSMC5 ATRAID EPCAM MIEN1 NDUFB11 PPCDC C6orf136 TM2D2 DPCD TCEA2 MRPS12 MAPK13 OLA1 AFAP1L2 METTL9 BTD SEC11C ABHD14A PRXL2A CIB1 IL20RA DSC2 MICU2 TMEM25 KYAT3 TBC1D8B CHCHD6 SPINT2 DCXR MDK SLC6A8 PFKM TXNDC17 MMAB LYRM9 CMTM8 FGF13 MCOLN3 STT3A LRPAP1 RPL3 ETFRF1 CD46 LMO7 OBSL1 HOOK1 NDUFV3 SNRPN NDUFB5 ACY1 SINHCAF RILP LYRM2 PCMTD1 ATP5F1C NUDT16L1 COQ6 ESPN COA5 PTPRD PLP1 LYPLAL1 CDH2 NDUFB1 KRTCAP3 PRDX2 KCNJ2 NDUFS5 NGRN TIMM8B BEX1 DHCR24 EPHX2 ZNHIT2 UBA5 PEBP4 ELP6 ARFGEF2 PUS3 DENR ANK3 FAHD2B BEX3
Column: mmc2.xlsx-Table_S3_Parathyroid_endocrine-FeatureName

Paper: PMC10945207
